Paper: PMC8322077
Gene lists read by software from the paper's tables and supplementary files (Rummagene). Names were converted to human gene symbols, whatever the organism studied; row order is not kept.

Column: 41467_2021_24669_MOESM5_ESM.xlsx-Supplementary_Data_2-Gene_name
Caption: N-terminal ubiquitination and proteasomal degradation. To systematically evaluate this connection, we again utilized the UBE**2**  Supplementary Dataset 2
Genes (226): ABHD14A, AGPAT3, AIG1, ANGEL1, ANO5, AP1G2, AP2M1, AP5Z1, AQP11, ARF1, ARF3, ARF4, ARL5B, ARL8A, ARRDC4, ATIC, ATP5MK, B4GAT1, BARX2, BHLHE23, BPNT2, BUB3, C2orf76, C5orf24, CABP1, CCDC126, CCNA2, CCSAP, CCT3, CCZ1B, CD63, CD81, CDC45, CDX2, CENPW, CIAO2B, CKAP2L, CLN3, CLPP, CLTC, CNBP, CNTNAP3B, COX6A1, COX6C, COX7C, COX8A, COXFA4L2, DARS2, DBI, DCTPP1, DDX31, DERL2, DHFR, DHRSX, DMKN, DNAJC3, EBAG9, EBF3, EEF1B2, EEF1D, EEF2, EEF2KMT, EFCAB11, EIF2AK1, ELP5, ELP6, ERLIN1, ERP44, EXO1, FAAH2, FADS1, FAM8A1, FBL, FEN1, FIRRM, FKBP10, FLOT1, FOXN2, GABRB3, GJA1, GNG5, GOLGA7, GOLIM4, GOLM1, GOLM2, GOLT1B, GPAA1, GPCPD1, GPM6A, GTF3C4, GUCY1B1, H1-0, HIKESHI, HLA-A, HNRNPU, HRK, HSPA4L, ITGA3, JTB, KLHL7, LAPTM4A, LRWD1, LYAR, MAGOHB, MED25, MFSD12, MGAT5, MKRN3, MMGT1, MNT, MOCS2, MPDU1, MRPL51, MTFR2, MTHFD1, NCAPH, NDUFB6, NDUFC1, NDUFV2, NFIX, NOL6, NUDC, NUS1, NUSAP1, ORMDL1, P2RX5, PAAF1, PCNX3, PGAP2, PGAP3, PIGC, PIGV, PKNOX2, PLBD2, POLR2A, POLR2G, POM121, POP4, POU3F1, PPM1G, PPP6C, PRPF8, PRPSAP2, QKI, RAB34, RAD21, RADIL, RAX, RBFA, RBM11, REEP1, REEP3, REEP4, RFT1, RIC1, RMI2, RNF128, RNF167, RPA1, RPL7, RPS29, RPS7, RSAD1, RUVBL2, SAP30L, SDF4, SETMAR, SF3B3, SFSWAP, SIGMAR1, SIL1, SLC1A5, SLC25A3, SLC29A1, SLC43A1, SLC43A2, SLX1A, SPATA16, SRD5A3, STK11IP, STXBP2, SUMO4, SUPT20H, TAF1, TBX1, THOC1, TIPRL, TLE5, TMED10, TMED3, TMEM127, TMEM160, TMEM179B, TMEM248, TMEM259, TMEM9B, TMX2, TOP3A, TPRKB, TRAPPC1, TRIM37, TSPAN13, TSPAN3, TTC27, TXNL1, UBAC2, UCHL1, UCHL5, UFD1, UQCR10, VKORC1, VRK3, WDR35, XTBD1, ZDHHC12, ZDHHC2, ZDHHC20, ZNF195, ZNF221, ZNF253, ZNF32, ZNF337, ZNF620, ZNF622, ZNF672, ZNF90
